Paper: PMC2854534
Gene lists read by software from the paper's tables and supplementary files (Rummagene). Names were converted to human gene symbols, whatever the organism studied; row order is not kept.

Column: fnmol-03-00008.nxml--Candidate_gene
Caption: other suitable candidate genes for mutation analysis in human hyperekplexia should be broadened (Table **3**)  Candidate genes for mutation screening in hyperekplexia. Chromosomal locations were obtained from http://ncbi.nlm.nih.gov/SLC6A9SLC32A1SLC6A17DPYSL5SDCBP
Genes (5): SLC32A1 DPYSL5 SDCBP SLC6A17 SLC6A9
